Paper: PMC10121712 (part 9 of 38)
Source: Rummagene, which extracts columns of genes from supplementary tables. Genes are given as human symbols even where the study used another organism, and not in the table's order.

Column: 41467_2023_37437_MOESM11_ESM.xlsx-Microglia_1_2-Unnamed_0
Caption: compared to all other cell states in the same cell type (Supplementary Datasets 7, **8**)  Supplementary Dataset 8
Genes (1453): A2M AAK1 ABCA1 ABCB4 ABCC1 ABCC3 ABCC4 ABCC5 ABCC6 ABCG2 ABHD2 ABLIM3 ABR ACER3 ACOT11 ACOX1 ACP3 ACSL1 ACSL4 ACTN1 ACVR2A ADAM28 ADAM9 ADAMTS2 ADAMTSL2 ADAP2 ADARB1 ADCY3 ADGRB3 ADGRE2 ADGRE5 ADGRG1 ADGRG5 ADGRG6 ADGRL2 ADISSP ADRB1 AFF3 AFF4 AGAP1 AGAP3 AGFG1 AGMAT AGO2 AHCYL1 AHNAK AIDA AIG1 AKR1B1 ALCAM ALDH1A1 ALG13 ALOX15B ALOX5AP ALPK1 AMOT ANKAR ANKRD12 ANKRD22 ANKRD37 ANKRD44 ANKRD6 ANKS1A ANTXR2 ANXA1 ANXA2 ANXA5 ANXA7 AOAH AP1S2 AP2A2 AP2B1 AP3S1 APBA2 APBB1IP APBB2 APCDD1 APMAP APOC1 APOE APP APPL2 AQP9 ARAP1 ARFGAP3 ARGLU1 ARHGAP10 ARHGAP12 ARHGAP18 ARHGAP22 ARHGAP25 ARHGAP27 ARHGAP32 ARHGDIB ARHGEF37 ARHGEF4 ARHGEF6 ARID1A ARID5B ARL15 ARL4C ARL8B ARMH1 ARMH4 ARRDC5 ASAH1 ASAP1 ASRGL1 ASTN1 ASTN2 ATF3 ATF5 ATG16L2 ATG7 ATL2 ATM ATOH8 ATP10A ATP11C ATP1B3 ATP6AP2 ATP6V0A1 ATP6V1B2 ATP6V1C1 ATP8B4 ATXN1 AZI2 B3GALNT1 B3GALT4 B3GNT5 B4GALT5 BAG3 BANK1 BASP1 BATF3 BCAR3 BCAS2 BCAS3 BCAT1 BCL2 BCO2 BET1L BHLHE41 BICC1 BICD1 BIN1 BIN2 BIRC6 BLNK BLOC1S2 BLTP3B BNC2 BNIP3L BTBD7 BTG1 C12orf42 C12orf75 C1QA C1RL C1orf162 C2CD5 C3 C3orf70 C5 C5AR1 C8orf33 CA8 CABYR CACNA1A CACNA1D CACNB2 CACNB4 CADM1 CADPS2 CAMKMT CAPN2 CAPZB CARD11 CARMIL1 CBFA2T3 CBLB CC2D2B CCDC102B CCDC136 CCDC146 CCDC170 CCDC24 CCDC50 CCDC88A CCM2 CCSER1 CD163 CD163L1 CD200R1 CD247 CD4 CD44 CD53 CD55 CD58 CD6 CD63 CD68 CD74 CD83 CD86 CD9 CDC42BPA CDCP1 CDH13 CDK14 CDKN2B CDS2 CDYL CDYL2 CEACAM21 CEBPD CECR2 CEMIP2 CERS6 CERT1 CFAP74 CGNL1 CHD7 CHD9 CHST11 CHST15 CHSY3 CLCN5 CLEC12A CLEC19A CLEC4E CLEC5A CLEC9A CLIC1 CLIC4 CLIP4 CLTC CMIP CMTM4 CNDP1 CNEP1R1 CNTN5 COA1 COL18A1 COL4A4 COLEC12 CORO1C CORO2A COTL1 CPA6 CPED1 CPM CPNE8 CPQ CPT1A CPVL CR1 CREG1 CREM CRIM1 CRLF3 CRTC3 CRYBG1 CRYL1 CSF1R CSGALNACT1 CSGALNACT2 CST3 CTIF CTNNA3 CTNNB1 CTSB CTSL CTTNBP2 CUL1 CX3CR1 CXADR CXCR4 CYBA CYFIP1 CYFIP2 CYP19A1 CYRIA CYRIB CYSLTR1 CYSTM1 CYTH1 CYTH3 CYTL1 DAPK1 DCAF5 DCAF6 DCLRE1C DCP2 DDB2 DDHD1 DDIT4 DDX59 DDX60 DDX60L DEK DENND1A DENND1B DENND2B DENND2D DENND3 DENND4A DENND4C DEPTOR DGKD DGKH DHTKD1 DHX34 DIAPH2 DICER1 DIO2 DIP2A DIP2B DIP2C DIPK1A DLD DLEU7 DMXL2 DNAAF9 DNAJA4 DNAJB1 DNAJB9 DNAJC1 DNM3 DOC2A DOCK1 DOCK5 DOCK8 DOP1A DOP1B DPP4 DPYD DPYSL2 DRAM1 DRC4 DSC2 DTNB DTX1 DUS3L DUSP1 DUSP10 E2F6 EBP ECHDC3 ECPAS EDA EDA2R EDEM1 EED EEPD1 EFR3A EGFR EIF2AK2 EIF2AK3 ELF1 ELF2 ELK4 ELL2 ELMO1 ELOVL6 ELP4 EMB EMID1 EMILIN2 EML1 EML2 EMP2 EPB41L2 EPB41L3 EPB41L4B EPC1 EPHB1 EPRS1 EPS15 EPSTI1 ERC2 ERCC3 ERGIC1 ERI1 ERN1 ERO1A ESR1 ESRRG ESYT2 ETS2 EVL EXT1 EYA2 F13A1 FABP5 FAM107B FAM110B FAM162A FAM168A FAM177B FAM20A FAM20C FAM234B FAM91A1 FAR1 FARP1 FBP1 FBXO34 FCER1G FCGR2A FCGR2B FCGR3A FCHO1 FCHO2 FER FERMT3 FEZ2 FGD5 FGD6 FGF13 FGF2 FGGY FGL1 FGR FIRRM FLNA FLT1 FMN1 FMNL1 FMNL2 FNBP1L FNDC3A FNDC3B FNIP2 FOS FOSL2 FOXN3 FOXP1 FOXP2 FPR1 FPR3 FRMD4A FRMD4B FRRS1 FSCN1 FTH1 FTL FYB1 FZD2 G3BP1 GABRB2 GADD45B GADD45G GAK GALC GALM GALNT13 GALNT17 GALNT2 GALNT7 GALNTL6 GARNL3 GAS2L3 GAS7 GASK1B GATM GCH1 GCLC GCNT1 GDF11 GGA1 GGA2 GIMAP4 GIMAP7 GIMAP8 GK GK3 GLCE GLDN GLT1D1 GLUL GLYATL1 GNA12 GNA13 GNAI1 GNB1 GNB4 GNG12 GNLY GNS GOLIM4 GPAT3 GPATCH11 GPATCH2L GPD2 GPM6A GPN3 GPNMB GPR137B GPR183 GPR34 GPR39 GPRIN3 GRAMD4 GRID2 GRIK2 GRIP1 GSAP GSDMB GSDME GSN GSTM3 GTF2A1 GTF2I GTF2IRD1 GTF2IRD2 GUCY1A1 GUK1 GYPC H2BC18 HACD4 HAMP HAVCR1 HBEGF HDAC9 HEATR3 HEATR5B HECTD2 HELLS HELZ HELZ2 HERPUD1 HEXB HGF HIF1A HIP1 HIVEP1 HIVEP3 HM13 HMOX1 HNMT HNRNPL HP1BP3 HPCAL1 HPGDS HPS5 HRH1 HRH2 HS3ST2 HS3ST4 HSD17B14 HSD17B4 HSDL2 HSP90AA1 HSP90AB1 HSPA12A HSPA1A HSPA5 HSPA6 HSPB1 HSPBAP1 HSPH1 HTR7 HTRA1 HTT ICA1 ICAM1 IER3 IER5L IFI44 IFI44L IFIT2 IFITM3 IFNGR1 IFRD1 IGF1 IGF2R IGSF10 IGSF21 IKZF2 IL12RB2 IL13RA1 IL15 IL17RA IL1RAP IL4I1 IL6ST INF2 INPP5A INPP5D INSIG1 INSYN2A INTS10 IPCEF1 IQGAP1 IQGAP2 IQSEC1 IRAG2 IREB2 IRF8 IRS2 ITGA4 ITGA6 ITGA9 ITGAM ITGAV ITGAX ITGB5 ITM2B ITM2C ITPR2 ITSN1 IVD IVNS1ABP JAG2 JAK3 JAM2 JAM3 JAML JARID2 JAZF1 JDP2 JHY JOSD1 JUN JUNB JUND KATNIP KBTBD12 KCNAB1 KCNAB2 KCNE1 KCNIP1 KCNJ5 KCNK6 KCNMA1 KCNMB3 KCNMB4 KCNQ1 KCNQ3 KDM1B KDM3A KHDRBS3 KIAA1958 KIF13A KIF20B KIF3C KIFC3 KIRREL3 KLF12 KLF6 KLF7 KLHL12 KLHL18 KLHL2 KLHL24 KLHL5 KLHL6 KLRF1 KMO KYNU LAP3 LARP1 LCORL LCP2 LDAH LDHA LDLRAD3 LGALS1 LGALS3 LGMN LHFPL2 LILRA1 LILRB2 LILRB3 LIMS1 LIPA LIPC LITAF LMO1 LMO2 LONRF3 LPAR5 LPCAT2 LPL LPXN LRBA LRFN4 LRIG1 LRMDA LRP1 LRRC36 LRRC39 LRRC4 LRRC4C LRRC75A LRRFIP1 LRRK1 LRRK2 LSP1 LST1 LTA4H LTBP2 LTBP3 LUC7L3 LY6E LY86 LYPLA1 LYPLAL1 LYVE1 LYZ MACC1 MACROD2 MACROH2A1 MAF MAFB MAFF MAFG MAGT1 MALT1 MAMDC2 MAML3 MAMLD1 MAN1A1 MAP2K6 MAP3K2 MAP3K5 MAP4 MAP4K3 MAP4K4 MAPK1IP1L MAPK6 MAPKAP1 MARCHF1 MARCO MAST2 MAST3 MAT2A MB21D2 MBD2 MCF2L MCF2L2 MCL1 MCOLN1 MCOLN2 MCTP1 MDFIC MDM2 ME1 MED12L MED14 MED31 MEF2A MEF2C MEIS1 MERTK MEST METRNL METTL9 MFHAS1 MFSD1 MFSD2A MGAM MGAT1 MGLL MIA2 MILR1 MIPOL1 MITF MKNK1 MLLT10 MLXIPL MLYCD MMRN1 MOB1B MORC1 MORF4L2 MPHOSPH6 MPP1 MPPE1 MPZL1 MROH1 MRTFA MS4A14 MS4A4A MS4A4E MS4A6A MSR1 MSRA MT2A MTHFD1L MTHFD2 MTSS1 MTURN MTUS1 MVB12B MX1 MX2 MXD1 MXD4 MXI1 MYADM MYBPH MYCBP2 MYO10 MYO1D MYO1E MYO5A MYO6 MYO9B N4BP1 NAA38 NAA50 NAE1 NAIP NAMPT NAP1L1 NAV1 NAV2 NAV3 NBL1 NBPF19 NCEH1 NCF1 NCK2 NCKAP1L NCKAP5 NCOA5 NCOA7 NDRG2 NECTIN3 NEDD9 NEK10 NEK8 NEURL2 NEXMIF NFAT5 NFATC2 NFE2L2 NFIA NFIL3 NFKBID NFX1 NHSL1 NLGN4Y NLN NLRC5 NLRP1 NMD3 NOTCH2 NPEPPS NPL NPY1R NQO2 NR4A2 NR4A3 NSL1 NSMAF NUDT2 NUDT3 NUP210 NUP62CL NUPR1 NWD2 NXN OAS3 OCLN OGFRL1 OLR1 OSBPL1A OSBPL6 OTULINL OXR1 P2RY12 P2RY13 P2RY6 P2RY8 P3H2 P4HA1 P4HA2 P4HB PADI2 PAG1 PAK1 PALD1 PAPSS2 PAQR5 PAQR7 PARD3B PARP11 PARP12 PARVG PBX1 PCBP1 PCBP3 PCED1B PCNX2 PCSK5 PDCD4 PDE4B PDE4D PDE4DIP PDE7B PDE8A PDGFB PDIA3 PDIA6 PDLIM5 PDPN PDXK PEAK1 PELI2 PES1 PGBD1 PGBD5 PGCKA1 PGK1 PGM3 PGM5 PICALM PID1 PIEZO1 PIK3AP1 PIK3IP1 PIK3R5 PIP4K2A PIP4K2B PIP5K1B PIR PITPNB PKDCC PKM PKN2 PLA2G4A PLA2G7 PLAC8 PLAT PLAU PLAUR PLCB2 PLCG2 PLCL2 PLCXD3 PLD3 PLD4 PLEKHA2 PLEKHA6 PLEKHA8 PLEKHG1 PLIN2 PLOD3 PLPP7 PLTP PLXNA2 PLXNC1 PLXND1 PMFBP1 PMP22 PNPLA7 PNRC1 POM121 POU2F2 PPARG PPM1H PPP1CB PPP1R10 PPP1R14C PPP1R15A PPP6R2 PRDM11 PREX1 PRKAG2 PRKAR1A PRKCA PRKCD PRKCE PRKD3 PRKN PRKX PRLR PROCR PROX2 PRPF38B PRR5L PRRC1 PRTFDC1 PRUNE2 PSAP PSMA1 PSMD14 PSME4 PTCHD4 PTCRA PTEN PTGER4 PTGES3 PTGR1 PTK2B PTPN1 PTPN12 PTPN14 PTPN22 PTPN7 PTPRB PTPRC PTPRE PTPRG PTPRM PXK QKI QTMAN RAB10 RAB1A RAB20 RAB27A RAB31 RAB42 RAB7B RALGAPA2 RANBP2 RAP1GAP2 RAP2B RAPGEF6 RASA2 RASGEF1B RASGEF1C RASGRP3 RASSF3 RASSF5 RASSF8 RBM19 RBM47 RBMS1 RBMX RBP7 RBPJ RCOR1 RCSD1 RDX RECK REV3L RFC2 RFX2 RFXAP RGCC RGL1 RGS1 RGS10 RGS16 RGS18 RGS19 RGS2 RHBDF2 RHOB RHOBTB3 RHOH RHOQ RIMKLB RIN2 RLF RNASE1 RND3 RNF125 RNF13 RNF130 RNF144B RNF149 RNF150 ROR2 RORB RPA1 RPL19 RPL35 RPLP2 RPS6KA1 RPS6KC1 RPS9 RRAGD RSL24D1 RSU1 RUBCNL RUFY3 RUNX1 RUNX2 RUNX3 RXRA RYR1 S100A11 S100A4 S100A6 S100Z SAE1 SALL1 SAMD4A SAMD9L SAMSN1 SANBR SASH1 SAT1 SBF2 SCARB2 SCML1 SCRG1 SCRN1 SDC2 SDC3 SDCBP SDK1 SEC22B SEC31A SEL1L3 SELENBP1 SELENOP SELPLG SEMA4D SEMA7A SEPTIN11 SEPTIN9 SERINC5 SERPINB9 SERPINE1 SESN3 SESTD1 SETBP1 SFMBT2 SFT2D2 SGK1 SGMS1 SH2D3C SH3BP5 SH3KBP1 SH3PXD2A SH3PXD2B SH3RF3 SHF SHLD2 SHMT1 SIAH2 SIGLEC1 SIL1 SIPA1L1 SIPA1L2 SIRT5 SKAP2 SKI SLAMF8 SLC11A1 SLC11A2 SLC15A2 SLC16A10 SLC16A3 SLC16A6 SLC17A5 SLC17A9 SLC18A1 SLC1A3 SLC22A15 SLC25A13 SLC25A37 SLC2A3 SLC2A5 SLC2A9 SLC31A2 SLC35B2 SLC35G1 SLC36A1 SLC38A6 SLC38A9 SLC39A10 SLC3A2 SLC40A1 SLC47A1 SLC4A7 SLC4A8 SLC7A1 SLC7A5 SLC7A8 SLC8A1 SLC9A7 SLC9A9 SLCO3A1 SLFN11 SMAP2 SMARCA1 SMC1A SMCHD1 SMIM3 SMIM35 SMPDL3A SMS SMURF1 SND1 SNTB1 SNX10 SNX18 SNX22 SNX24 SNX3 SNX30 SNX6 SNX8 SNX9 SOAT1 SORBS3 SORL1 SOX5 SOX6 SOX9 SP100 SPAG9 SPART SPATA18 SPATA7 SPATA9 SPATS2L SPG21 SPG7 SPIDR SPIRE1 SPNS2 SPP1 SPRED1 SPTLC2 SQSTM1 SRGAP1 SRGAP2 SRGAP2B SRGAP2C SRGAP3 SRGN SSBP2 SSH2 SSPN ST13 ST18 ST3GAL1 ST6GAL1 ST6GALNAC3 ST7 STAB1 STAMBPL1 STARD13 STK10 STK17A STK24 STK32B STK39 STX6 SUSD1 SUSD3 SWAP70 SYAP1 SYCP2L SYK SYNDIG1 SYNE3 SYNGR2 SYTL3 SYVN1 TAB2 TADA1 TAL1 TALDO1 TAMALIN TANC1 TANC2 TAOK3 TBC1D1 TBC1D16 TBC1D2 TBC1D22A TBC1D4 TBC1D9 TBC1D9B TBXAS1 TCERG1L TCHP TEAD1 TEC TENM3 TENM4 TENT2 TENT4B TES TESC TEX2 TFDP1 TFEC TFRC TGFBI TGFBR2 TGIF1 TGM1 THEM4 THEMIS2 THRB TIAM1 TIAM2 TIPE3 TLN2 TLR10 TMCC1 TMCO1 TMED5 TMEM108 TMEM117 TMEM144 TMEM150B TMEM156 TMEM163 TMEM169 TMEM176B TMEM209 TMEM273 TMEM98 TMIGD2 TMIGD3 TMT1A TNFAIP2 TNFAIP3 TNFRSF13C TNFRSF14 TNFRSF1B TNFSF10 TNFSF13B TNPO1 TNS1 TOM1 TOP3A TOP6BL TP53INP1 TP63 TPCN1 TPD52L2 TPP1 TPRG1 TPST1 TRAF2 TRAF3 TRAF3IP3 TRANK1 TRAPPC6A TRHDE TRIM14 TRIM2 TRIM22 TRIO TRPC4AP TRPM7 TRPS1 TRPV4 TSC22D3 TSHZ3 TSNARE1 TSPAN4 TTC3 TTC39C TTC7B TTLL4 TTYH3 TUBB4B TWSG1 TXK TXN TXNRD1 TYMP UAP1L1 UBAP2 UBASH3B UBC UBE2D2 UBE2E2 UBR5 UBXN2B UGCG ULK2 UNC13B UNC79 UNC93B1 UPF1 UPK2 USP24 USP6NL UTRN VAC14 VAPA VASH1 VAV3 VEGFA VIM VIPR1 VMP1 VOPP1 VPS26A VPS53 VPS8 VSIR VSTM4 WASF2 WBP1L WDFY2 WDFY4 WDPCP WDR6 WDR91 WIPF3 WIPI1 WNT2B WNT5A WWC2 WWP1 XAF1 XPR1 XYLB XYLT1 YAF2 YBX3 YJEFN3 YTHDC2 ZBED5 ZBTB16 ZBTB20 ZBTB7C ZC3HAV1 ZCCHC2 ZDHHC21 ZDHHC9 ZEB1 ZFAND3 ZFAND5 ZFP36 ZFP36L2 ZHX2 ZMAT3 ZMYND11 ZNF117 ZNF214 ZNF219 ZNF281 ZNF331 ZNF438 ZNF454 ZNF567 ZNF608 ZNF644 ZNF652 ZNF711 ZNF721 ZNF804A ZNG1E ZNRF2 ZRANB1

Column: 41467_2023_37437_MOESM11_ESM.xlsx-Microglia_1_3-Unnamed_0
Caption: compared to all other cell states in the same cell type (Supplementary Datasets 7, **8**)  Supplementary Dataset 8
Genes (1118): ABCA3 ABCA8 ABCB10 ABCC3 ABCC5 ABHD2 ABI1 ABI2 ABL2 ACER3 ACOT11 ACP6 ACSF2 ACVR1 ACVR2B ADAM9 ADD3 ADGRE1 ADGRE2 ADGRG1 ADGRG5 ADGRG6 ADRB2 AFF3 AGAP1 AGPAT3 AHNAK AKAP9 AKT3 ALDH2 ALDH3A2 ALOX15B ALOX5 ALPK1 AMOT ANAPC16 ANKH ANKRD12 ANKRD22 ANKRD23 ANKRD36 ANKRD36B ANKRD37 ANKRD6 ANKS1A APBB1IP APMAP APOE APOLD1 AQP9 ARFIP1 ARHGAP10 ARHGAP12 ARHGAP18 ARHGAP21 ARHGAP25 ARHGAP26 ARHGAP5 ARID5A ARID5B ARMC2 ARMH1 ARPC2 ARRDC2 ARSK ASAH1 ASCC2 ASTN2 ASXL1 ATF5 ATF6 ATF7IP ATG3 ATG4C ATG7 ATOH8 ATOSA ATP11A ATP11C ATP1B3 ATP2A1 ATP2B4 ATRX AUH AXL AZI2 B3GNT5 B4GALT5 BACH1 BANP BATF BATF3 BAZ1A BAZ2B BBS2 BBS9 BCAR3 BCL6 BET1 BET1L BHLHE41 BIN1 BLTP1 BMP2K BMPR2 BNC2 BNIP3L BPTF BRD10 BRWD1 BTBD19 BTG1 BTG2 BTG3 C19orf38 C1QA C1RL C3 C5 C5orf15 C8orf33 CA8 CADM1 CALCOCO1 CALCOCO2 CALR CAMKK1 CAPN7 CARM1 CASP4 CASP5 CASS4 CBX7 CCDC112 CCDC186 CCDC47 CCDC6 CCDC7 CCDC88A CCDC91 CCL2 CCM2 CCND1 CCND3 CCNG2 CCNH CCNL1 CCPG1 CCR1 CCSAP CCSER2 CD14 CD163 CD274 CD276 CD300A CD40 CD44 CD58 CD9 CDH2 CDK13 CDK14 CDK2 CDKN1A CDKN2A CEACAM21 CEBPB CEBPD CELF2 CENPX CEP290 CEP85 CERK CERT1 CFAP44 CFLAR CGNL1 CH25H CHCHD7 CHD6 CHD7 CHI3L1 CHPT1 CHST11 CISH CLASP1 CLASP2 CLCN3 CLDN12 CLEC19A CLEC5A CLIC2 CLIP4 CLOCK CNNM2 CNOT6L COL15A1 COL18A1 COLEC12 COLGALT1 CPEB4 CPM CPNE5 CPNE8 CPQ CPVL CRADD CREB5 CREBRF CRIM1 CRYZ CSF1R CSF2RB CSGALNACT2 CSNK1G3 CTNNB1 CTNND1 CTSC CUL1 CX3CR1 CXCR4 CYB5R4 CYBA CYFIP1 CYRIA CYRIB CYTH4 CYTIP DACT1 DAPK1 DCAF13 DDX10 DDX17 DDX21 DDX5 DEF6 DENND3 DENND4C DGLUCY DHRS13 DHRS4L2 DHX15 DIAPH2 DIP2B DIP2C DISC1 DLGAP2 DMXL1 DMXL2 DNAAF9 DNAJC13 DOC2A DOCK1 DOCK4 DOK3 DOP1B DOT1L DPEP2 DPYD DPYSL2 DRC2 DTNB DTNBP1 DUS3L DUSP1 DUSP10 DUSP16 DUSP18 DYNC1I2 E2F3 EBI3 EDA EEF1B2 EEFSEC EEIG2 EEPD1 EFHD2 EHBP1 EIF3A EIF3B EIF4A1 EIF4G3 ELF1 ELL2 ELMO1 ELOC ELOVL5 ELOVL6 EMB EMILIN2 EML4 EMP2 EPB41L2 EPSTI1 ERBIN ERC2 ETS2 ETV6 EXOC5 EXOC6 EXOC6B EXT1 EYA2 EZH2 F13A1 FAH FAM114A1 FAM117B FAM135A FAM13A FAM149A FAM151B FAM168A FAM241A FARSB FBP1 FBXL20 FBXL5 FBXO32 FCGBP FCGR1A FCGR3A FCHO2 FEM1B FGD4 FGL1 FHOD1 FLOT1 FLOT2 FLVCR2 FMN2 FMNL2 FNBP1L FNBP4 FNDC3A FNDC3B FOS FOXO3 FOXP1 FOXP2 FPR3 FTH1 FTL FUT9 FXR2 FYB1 FZD2 FZD3 GAB1 GAB2 GALM GAPVD1 GAREM1 GAS6 GAS7 GASK1B GBP1 GCA GCH1 GCLC GCNA GKAP1 GLIPR1 GNA13 GNG2 GNL3 GNPTAB GNS GOLGA4 GOLPH3 GPATCH2L GPD2 GPNMB GPR155 GPR85 GPX3 GRAMD1A GRAMD1B GRAMD4 GRB2 GRID2 GRIK1 GSAP GSDME GSK3B GTF2IRD1 GTPBP2 GUCY1B1 GYPC H2BC18 HAMP HAPLN3 HAT1 HAX1 HBP1 HCK HDAC4 HDAC5 HEATR1 HELZ HERPUD1 HEXB HGSNAT HIBADH HIF1A HIPK2 HIPK3 HIVEP2 HIVEP3 HMGB2 HNRNPC HNRNPM HP1BP3 HPCAL1 HRH1 HRH2 HS3ST4 HS6ST1 HSD17B4 HSP90AA1 HSPB1 HTRA1 ID2 IFI16 IFI44 IFIT3 IFNAR1 IFTAP IGF1R IKZF1 IKZF2 IL15 IL17RA IL1A IL1B IL1RAP IL21R IL4I1 IL4R IL6ST INF2 ING4 INPP5A INSR INTS10 IPCEF1 IQGAP1 IQGAP2 IQSEC1 IRAK2 IRAK4 IRF1 IRF8 IRS2 ITGA4 ITGA9 ITGAM ITGAV ITGAX ITPK1 ITPR2 ITSN1 JAG2 JAK3 JAM3 JARID2 JAZF1 JMY JUN KAT6A KATNAL1 KCNC3 KCNE1 KCNG2 KCNIP1 KCNMA1 KCNMB1 KCNQ3 KCTD8 KDM1B KDM5A KDM6A KDM6B KIAA0513 KIF13A KIRREL3 KLF7 KLF9 KLHDC4 KLHL2 KLHL24 KLHL5 KLRD1 KMT2C KPNB1 KRABD4 KSR1 KYNU LAP3 LARGE1 LARP4B LARS1 LASP1 LCORL LCP2 LDLRAD3 LDLRAD4 LGALS3 LGR4 LIG1 LILRB1 LIMK2 LMNB1 LMO2 LONRF1 LPIN2 LPL LRP1 LRP8 LRRC37B LRRK2 LSS LTA4H LTBR LYN LYPLAL1 LYVE1 MACC1 MALT1 MAML2 MAN1A1 MAN2A1 MANBA MAP1LC3B MAP1S MAP2 MAP2K6 MAP3K2 MAP3K21 MAP3K4 MAP4K3 MAP4K5 MAP7 MAPK8 MAPKAPK3 MAPRE2 MARCHF1 MARCHF2 MARCHF8 MBNL1 MCF2L MCF2L2 MCOLN1 MCTP1 ME1 MEAF6 MEP1B METTL25B MFF MGAT1 MGAT4A MGAT5 MGLL MICB MICU1 MIDN MIS18BP1 MITF MKNK1 MLKL MLLT1 MLLT10 MLXIP MLXIPL MMRN1 MMUT MPHOSPH8 MPRIP MPZL1 MRRF MRS2 MSI2 MSR1 MTCL1 MTHFD2 MTSS1 MYO1D MYO1E MYO1G MYO9B NAA25 NAB2 NADK2 NAIP NASP NAV1 NAV3 NBEA NBPF1 NCAPD2 NCEH1 NCF1 NCK2 NCKAP1 NCOA3 NECTIN2 NECTIN3 NEK6 NEK7 NEMP1 NEURL2 NFATC2 NFIA NFKB1 NFKBIZ NGLY1 NHSL1 NIBAN1 NIPBL NIPSNAP3B NLGN4Y NLK NLRC5 NMT2 NOC3L NOCT NOL10 NOP16 NPC1 NPEPPS NPL NQO2 NR1D2 NR2C2 NR3C2 NR4A2 NT5DC1 NUP153 NUPR1 OBSCN OCLN OGA OGFRL1 OSBPL3 OSGIN2 P2RY13 P2RY8 PACSIN2 PADI2 PAG1 PAIP2 PALD1 PALLD PAN2 PANK1 PARD3 PARP4 PATL2 PCED1B PCGF5 PCM1 PCNX1 PCNX2 PCSK5 PDCD1LG2 PDCD4 PDE1A PDE3B PDE4DIP PDE7A PDE7B PDE8A PDGFA PDGFC PDK4 PDRG1 PELI2 PFKFB3 PGCKA1 PGM5 PHC2 PHF1 PHIP PHKB PHLPP1 PHTF1 PHYH PHYKPL PICALM PID1 PIK3AP1 PIK3R5 PILRA PIM1 PIM3 PIP4K2A PIP4K2C PIP5K1A PLAC8 PLCL1 PLEK PLEKHA1 PLEKHA2 PLK3 PLVAP PLXNA1 PLXNA3 PLXNC1 PLXND1 PMFBP1 PNISR PNPLA7 PON2 POU2F2 PPA1 PPARD PPARG PPIF PPM1A PPM1H PPP1R12B PPP1R3E PPP2R5C PPP3CA PPP6R3 PRCP PRELID1 PREX1 PRKAG2 PRKCA PRKCE PRKD3 PROCR PROS1 PRR5 PSTPIP2 PTK2 PTK2B PTPN1 PTPN2 PTPRC PTPRE PTPRG PTPRJ PTPRM PUS10 PWWP2A PXN QKI R3HCC1L RAB30 RABEP2 RACGAP1 RAD21 RAMP1 RANBP9 RAPGEF1 RAPGEF2 RAPGEF5 RASA1 RASGEF1C RASGRP3 RASSF3 RASSF4 RASSF5 RASSF7 RASSF8 RB1 RBFOX2 RBPJ RECK RELB REPS2 REV3L RGCC RGS1 RGS12 RGS16 RGS19 RGS2 RHBDF2 RHOQ RICTOR RIMS1 RIPOR1 RIPOR3 RMND5A RNF125 RNF13 RNF130 RNF168 RNF213 RNF24 RNF6 ROCK1 ROR2 RPN2 RPS21 RPS6KA5 RRAGD RRBP1 RREB1 RRP12 RSBN1L RSF1 RSU1 RUBCNL RUNX1 RUNX2 S100A8 SAMD4A SANBR SAP30 SARAF SASH1 SAT1 SBF2 SBNO2 SCAMP1 SCAMP5 SCARB2 SCFD2 SCN1B SCN3A SCRG1 SDC2 SEC14L1 SEH1L SELENOP SELL SEMA4D SEMA6B SEPTIN11 SERINC5 SERPINB1 SERPINB9 SERPINE1 SERPINF1 SESN1 SESN2 SESTD1 SETBP1 SFMBT2 SGCD SGK1 SGK3 SH2B2 SH2D4B SH3BP5 SH3GL1 SH3PXD2A SH3RF3 SHC3 SHISA5 SHMT1 SHOC1 SIGLEC1 SIGLEC9 SIPA1L1 SIPA1L2 SIRT5 SLC11A1 SLC11A2 SLC12A9 SLC15A2 SLC16A10 SLC18B1 SLC1A3 SLC20A1 SLC22A23 SLC25A19 SLC25A24 SLC25A37 SLC25A53 SLC2A3 SLC2A5 SLC2A9 SLC31A1 SLC35E3 SLC35G2 SLC35H1 SLC36A1 SLC37A2 SLC38A6 SLC44A1 SLC47A1 SLC49A4 SLC5A9 SLC60A2 SLC8B1 SLCO2B1 SMAD6 SMC6 SMIM14 SMURF1 SNAI3 SNTB2 SNX13 SNX24 SNX30 SNX6 SOCS3 SORL1 SOS1 SOX5 SP100 SP110 SPARCL1 SPART SPATA6 SPATA7 SPATS2L SPIDR SPNS2 SPON1 SPP1 SPPL3 SPRED1 SPTLC2 SPTLC3 SQSTM1 SREBF1 SRGAP1 SRGAP2 SRGAP3 SRSF2 SSBP3 SSBP4 SSH1 SSPN ST18 ST3GAL6 ST6GAL1 ST6GALNAC3 STARD13 STARD8 STARD9 STAT5B STING1 STK3 STOM STPG2 STX7 SUPT4H1 SYNDIG1 SYNE1 SYNGR1 SYTL3 TAB1 TAF5L TANC1 TANC2 TARS1 TAX1BP1 TBC1D14 TBC1D2B TBC1D4 TBC1D5 TBC1D7 TBC1D8 TBCK TCP11L2 TDP2 TENT5A TESC TEX2 TFDP2 TFRC TGFB1 TGFBI TGFBR1 TGFBR2 TGIF1 THBD THEMIS2 THRB TICAM1 TIFA TLE3 TLN2 TLR10 TLR2 TLR5 TM9SF4 TMCC1 TMCO6 TMEM131L TMEM163 TMEM176A TMEM176B TMEM182 TMEM245 TMEM65 TMEM70 TMEM94 TMIGD2 TMX3 TNFRSF10D TNFRSF14 TNFSF10 TNFSF8 TNPO1 TNRC6B TNS1 TOMM40 TOR3A TPCN1 TPM3 TPRG1 TRAF3 TRAF7 TRAPPC8 TRERF1 TRHDE TRIM23 TRIO TRIOBP TRPM7 TRPV1 TSC22D1 TSHZ1 TSHZ3 TSNARE1 TSPAN14 TSPAN33 TSPAN9 TTC21B TTC3 TTC7A TTC7B TTC8 TTYH3 TULP3 TUT4 TYMP U2AF1 UBE2B UBE2E2 UBN2 UBXN2B UCK2 UNC13B UNC5C URB1 USP25 USP32 USP53 USP8 UST UTRN VASP VAV1 VAV3 VIM VOPP1 VPS13B VPS50 VPS54 VPS8 VRK2 WARS1 WASHC4 WBP1L WDFY3 WDR43 WDR48 WHAMM WIPF3 WIPI1 WIPI2 WLS WNT5A XPO1 XPR1 XRCC5 XRN2 YPEL2 YPEL3 YPEL5 YWHAZ ZBTB16 ZBTB20 ZBTB44 ZC2HC1A ZC3H14 ZCCHC2 ZDBF2 ZDHHC14 ZDHHC17 ZEB2 ZER1 ZFP36L1 ZFP36L2 ZFYVE19 ZMYM1 ZMYND8 ZNF200 ZNF219 ZNF25 ZNF254 ZNF276 ZNF331 ZNF334 ZNF345 ZNF438 ZNF496 ZNF594 ZNF706 ZNF717 ZNF787 ZNF804A ZNF84 ZNF846 ZNG1E ZNG1F ZNRF1 ZRANB1

Column: 41467_2023_37437_MOESM11_ESM.xlsx-Microglia_1_4-Unnamed_0
Caption: compared to all other cell states in the same cell type (Supplementary Datasets 7, **8**)  Supplementary Dataset 8
Genes (1808): AARS1 ABCB9 ABCC10 ABCC2 ABCG1 ABHD12 ABHD13 ABHD15 ABHD18 ABHD2 ABHD3 ABHD6 ABI1 ABI2 ABLIM2 ACBD6 ACCS ACER2 ACER3 ACIN1 ACOT7 ACSF2 ACSM3 ACSM5 ACSS1 ACTR3C ADA2 ADAMTS15 ADAMTS19 ADAMTS2 ADAMTSL3 ADAMTSL4 ADAP2 ADCK1 ADCY1 ADCY7 ADGRD1 ADGRE2 ADGRF3 ADH5 ADNP2 ADORA1 ADPRS AEN AFF1 AFF3 AFG3L2 AGA AGL AGPAT4 AHCTF1 AHCYL2 AHSA1 AIDA AIMP2 AK6 AKAP17A AKAP7 AKAP9 AKNA ALAS1 ALG1L2 ALOX15B ALOX5 AMDHD2 AMN1 AMOT ANAPC16 ANGEL1 ANKAR ANKDD1B ANKMY2 ANKRD13A ANKRD13C ANKRD28 ANKRD33B ANKRD42 ANKS6 ANKUB1 ANO10 ANOS1 ANTXR1 ANXA4 AP1B1 AP3B1 AP4B1 AP4E1 APBA1 APBB1 APCDD1 APH1B APOL3 APP APPL1 ARAP1 ARAP3 ARFGEF1 ARHGAP21 ARHGAP24 ARHGAP25 ARHGAP30 ARHGAP31 ARHGAP35 ARHGAP5 ARHGAP6 ARHGEF12 ARHGEF3 ARHGEF33 ARHGEF40 ARHGEF9 ARID1B ARID3B ARL11 ARL14EP ARL5B ARL6IP5 ARL6IP6 ARMCX4 ARMH3 ARPC1B ARRDC5 ARSB ARSG ASAH1 ASB13 ASH2L ASL ASNS ASNSD1 ASTN2 ATF7IP ATG16L2 ATG2A ATG5 ATG7 ATN1 ATP1B1 ATP1B2 ATP2B1 ATP2B2 ATP2C1 ATP5F1B ATP6V0A1 ATP6V1C1 ATP9B ATPSCKMT ATRN AXL AZIN1 B3GALNT1 B3GLCT B3GNT5 B4GALT1 BACE2 BAG2 BAG3 BANF1 BANP BASP1 BAX BAZ2A BAZ2B BBS7 BCAR3 BCAS2 BCL10 BCL2L1 BCORL1 BDH1 BEAN1 BEND4 BEST1 BICRAL BID BIN1 BLTP1 BLTP3B BLVRB BMF BMP2K BMPR1A BMS1 BNIPL BPHL BRAF BRAT1 BRCA2 BRCC3 BRWD3 BST2 BTBD1 BTBD9 BTN3A1 C17orf67 C19orf53 C1S C1orf162 C1orf216 C3 C3AR1 C5AR2 C5orf22 C8orf88 C9orf153 C9orf40 CA2 CABLES1 CABP4 CACFD1 CACYBP CADM1 CALCOCO2 CAMK1 CAMK2A CAMKK1 CAMKK2 CAMSAP1 CAPZA1 CARD11 CARD16 CARD19 CARMIL1 CARS2 CASP1 CASP4 CASP5 CASP7 CBFB CBLN2 CBX5 CC2D2B CCDC117 CCDC146 CCDC194 CCDC30 CCDC40 CCDC50 CCDC59 CCDC60 CCDC62 CCDC7 CCDC81 CCDC9B CCM2 CCND2 CCNI CCNJ CCNP CCNY CCSAP CCT2 CCT3 CCT4 CCT5 CCT6A CCT8 CD163 CD163L1 CD2AP CD300A CD83 CD84 CD9 CDC14A CDC42SE1 CDK14 CDK18 CDK2AP2 CDKN2B CDKN2C CDYL2 CEACAM1 CEACAM21 CEBPD CEL CELF4 CEP128 CEP290 CEP68 CEP72 CERS6 CETN3 CFAP161 CFAP36 CFAP70 CFAP97 CFLAR CGAS CGGBP1 CHAC2 CHD3 CHGA CHIC1 CHKA CHMP2A CHORDC1 CHRNA5 CHST11 CHST12 CIRBP CISD3 CKAP5 CKS1B CKS2 CLASP1 CLDN12 CLDN15 CLEC7A CLIC2 CLIC4 CLIP2 CLK1 CLOCK CLPX CLSTN1 CLTC CLTCL1 CLYBL CMC2 CMKLR1 CNN2 CNN3 CNNM4 CNOT2 CNOT6L COA1 COBLL1 COG5 COL19A1 COL23A1 COL27A1 COL9A2 COLEC12 COMMD10 COMMD6 COPA CORO1C COTL1 CPA6 CPAMD8 CPEB4 CPED1 CPLANE1 CPM CPNE1 CPOX CPQ CPSF7 CREB3L2 CREBL2 CREG1 CRELD1 CRLF1 CROCC CRYL1 CRYZ CSF2RA CSF3R CSGALNACT1 CSRP1 CSTF3 CTR9 CTSB CTSF CTSH CTSO CTSZ CTTNBP2NL CUEDC1 CWF19L2 CXCR4 CYB561D1 CYB5D2 CYB5R1 CYFIP1 CYP39A1 CYRIB CYSLTR1 D2HGDH DAB1 DAP DCAF16 DCAF4L1 DCAF5 DCDC1 DCLK1 DDB2 DDHD2 DDI2 DDX24 DDX5 DEAF1 DEDD2 DENND11 DENND2A DENND2B DENND4A DENND4C DENND5A DENND6A DEPTOR DERA DEXI DGKE DGKZ DHX30 DIPK1A DISC1 DKK3 DNAAF9 DNAJA1 DNAJA4 DNAJB1 DNAJB2 DNAJB6 DNAJC13 DNAJC18 DNAJC2 DNAJC7 DNASE1 DNASE1L2 DNM1 DNTTIP2 DOCK10 DOCK2 DOCK3 DOCK5 DOK2 DOP1B DPEP2 DPH6 DPYD DPYSL2 DRD4 DSC2 DST DTD1 DTX4 DUS2 DUSP2 DYNC1LI1 DYNC2H1 DYRK1A DZIP1L E2F4 ECT2 EDA2R EDEM3 EEA1 EEF2K EFCAB13 EFCAB7 EFEMP1 EFHC1 EGR1 EHMT2 EI24 EID1 EIF2S2 EIF4G2 EIF5 ELAVL1 ELAVL4 ELK1 ELL2 ELMO3 ELOVL5 ELP4 ELP6 EML1 EML6 ENGASE ENO4 ENOSF1 ENOX2 ENTPD1 ENTPD7 EPC1 EPM2A EPS15 ERC1 ERICH1 ERMAP ERMARD ESCO1 ETFA ETNK1 ETV6 EVA1C EWSR1 EXD3 EXOC5 EXOC6 EXT1 EYA2 F13A1 FAAP20 FADS1 FADS2 FAM107B FAM114A1 FAM117B FAM174C FAM227A FAM228B FAM234B FAM47E FAM47E-STBD1 FAM78A FANCL FARP2 FASTK FBP1 FBXL14 FBXL18 FBXO11 FBXO2 FBXO32 FBXO33 FBXW4 FCGR2A FCGR3A FCHO1 FCHO2 FDFT1 FDX1 FERRY3 FEZ2 FFAR4 FGD2 FGD5 FGF20 FGFR1 FGGY FGL2 FGR FICD FKBP4 FKBP5 FLOT2 FLRT2 FLVCR1 FLYWCH1 FMN1 FMNL2 FMO5 FNBP4 FNDC3A FOXO3 FOXP2 FPR1 FPR3 FRMD4B FRRS1 FTCD FTCDNL1 FTH1 FUBP1 FUCA2 FUS G3BP1 GAA GAB2 GAB3 GABPB1 GABRB2 GAGE10 GALNT1 GALNT10 GALNT11 GALNT6 GALNTL6 GAMT GAP43 GAS7 GATAD2B GATM GBP3 GCC1 GCFC2 GCLC GCNA GCNT2 GDAP1 GDPD1 GFM2 GFRA2 GGA1 GGA2 GGNBP2 GID8 GIPC2 GKAP1 GLCE GLIPR1 GLS GLT1D1 GLYATL1 GM2A GMFG GMPPB GNA15 GNAL GNAS GNB4 GNG2 GNPTAB GOLGA4 GOLGA8B GOT1 GPBP1 GPD2 GPHRA GPHRB GPN1 GPN3 GPNMB GPR132 GPR160 GPR180 GPR183 GPR35 GPR82 GPRASP1 GPRASP3 GPRC5C GPRIN3 GRAMD2A GRB2 GRID2 GRK2 GSAP GSDME GSTM4 GSTT2B GTF3C3 GUCA1B GUCY1A1 GUSB GYPC GYS2 H1-0 H1-10 H1-2 H1-3 H1-4 H2AC25 H2AC6 H2BC21 H2BC5 HAMP HAVCR2 HDAC8 HDGF HDHD3 HDX HEATR3 HEATR5B HEBP2 HECTD1 HELLS HERC1 HERC4 HERPUD1 HEXB HEXIM1 HGSNAT HIBCH HIF1A HIF1AN HIKESHI HK1 HLA-DMB HLA-DOA HLA-DPB1 HLA-DQA1 HM13 HMGB1 HMGN3 HMOX1 HMOX2 HNRNPA2B1 HNRNPU HPGDS HPRT1 HPSE HS2ST1 HS3ST1 HS6ST1 HSBP1 HSD17B7 HSDL2 HSP90AA1 HSP90AB1 HSPA1A HSPA1B HSPA1L HSPA4 HSPA4L HSPA6 HSPA8 HSPA9 HSPB1 HSPB8 HSPBAP1 HSPD1 HSPE1 HSPH1 HTATIP2 HUNK HYAL2 IARS1 IBTK ICA1 ID2 IDH1 IER3 IER5 IFFO1 IFIT5 IFNLR1 IFT122 IGF1R IGSF21 IL10RA IL13RA1 IL18 IL18BP IL4R IL6ST IMPA2 INF2 INO80D INPP4B INTS10 IQCN IQGAP1 IQGAP2 IQSEC2 IQUB IRF2BP2 IRF5 IRS2 ISY1-RAB43 ISYNA1 ITCH ITGA10 ITGAX ITGB1BP1 ITGB3BP ITPK1 ITPKB ITPKC ITPR1 ITPR2 ITSN2 JADE1 JAK2 JAK3 JAM3 JMJD6 JTB JUND KALRN KANSL1L KAT2A KAT2B KAT6B KATNA1 KATNAL2 KCND1 KCNJ14 KCNJ5 KCNK13 KCNMA1 KCNMB1 KCNQ3 KCNT2 KCTD3 KCTD5 KDM4C KDM5A KHDRBS1 KIAA0040 KIAA0319L KIAA1328 KIF13B KIF15 KIF1C KIF2A KIF5A KLF13 KLF3 KLF7 KLF9 KLHDC1 KLHL25 KLHL5 KLHL7 KLHL9 KLK14 KLRG1 KPNA5 KTN1 L1CAM L3MBTL4 LAMA5 LAMTOR1 LANCL1 LAP3 LARP1 LARP4 LARP6 LASP1 LAT2 LCP1 LDAF1 LDLRAD4 LEKR1 LETMD1 LIMCH1 LIMS1 LIPA LIPE LMAN2L LNX2 LOXL3 LPIN2 LPL LRBA LRFN4 LRIF1 LRIG1 LRMDA LRP8 LRPPRC LRRC17 LRRC28 LRRC61 LRRK2 LSMEM1 LST1 LTBR LTC4S LURAP1 LYRM4 M1AP MACIR MACO1 MAFB MAFG MAG MAGI3 MAIP1 MAMDC2 MAML3 MAN1A1 MAN1B1 MANBA MAP2K1 MAP2K5 MAP3K14 MAP3K2 MAP3K21 MAP3K3 MAP3K7CL MAP3K8 MAP3K9 MAP4 MAP7 MAPK6 MAPT MARCHF1 MARCHF3 MARCHF6 MARCHF7 MARCHF8 MARK2 MAST3 MATR3 MAZ MBD2 MBD5 MBNL2 MBOAT2 MBOAT7 MBTPS1 MCF2 MCFD2 MCM3AP MCU MCUB MDM2 MDN1 MECP2 MED31 MEGF9 MEIS1 MERTK METTL21A METTL27 MFAP3L MGAT4A MGLL MGME1 MIB1 MICB MICU1 MICU2 MICU3 MIF4GD MINK1 MINPP1 MIPEP MITD1 MITF MKNK2 MLH1 MLKL MLLT10 MLX MLXIP MMD MMP14 MMRN1 MMS19 MOB1B MOB4 MOCS2 MOG MOK MORC3 MORC4 MORF4L2 MOXD1 MPLKIP MPND MPPE1 MPRIP MROH6 MRPL1 MRPL18 MRPL27 MRPS18B MRPS5 MRPS6 MRTFB MS4A6A MSANTD1 MSH3 MSL1 MSL3 MSN MSR1 MT-ND6 MTCL2 MTCP1 MTERF1 MTHFD2L MTMR1 MTMR8 MTR MTSS1 MTUS1 MXD1 MYH14 MYLK3 MYO18A MYO1D MYO1E MYOF MYRFL N4BP2L2 NAA16 NAA50 NAALADL2 NAGLU NAV3 NCEH1 NCF1 NCF2 NCK2 NCKAP5L NCOA2 NCOA3 NDE1 NDN NDST1 NDUFAF6 NDUFV2 NECTIN3 NEDD4L NEDD9 NEFL NEK10 NEK3 NEK7 NELL2 NFAM1 NFAT5 NFATC3 NFKB1 NFKBIZ NFYB NGLY1 NHLH1 NHSL1 NIBAN3 NIPA1 NIPAL3 NIPBL NIPSNAP2 NKRF NKTR NKX6-2 NLK NLN NLRP3 NMB NMD3 NMRAL1 NOL8 NOL9 NOP56 NOP58 NOS1AP NOTCH1 NOTCH2 NOXA1 NPC1 NPC1L1 NPEPL1 NPL NPW NR2F6 NR3C2 NRBP2 NRIP1 NSUN5 NSUN7 NT5M NTPCR NUCB1 NUCKS1 NUDC NUDT17 NUDT2 NUDT3 NUDT4 NUDT9 NUFIP2 NUMB NUP210 NUP42 NUP43 NXF1 NXT2 OAS1 OAZ2 ODF2 ODF2L OFD1 OGT OLR1 OOEP OPA1 ORAI2 ORMDL1 OSTF1 OTULIN OTULINL OXCT1 P2RX1 P2RX4 P2RY13 P2RY8 P4HA1 P4HA2 P4HTM PABPN1 PACS1 PACSIN2 PADI2 PAFAH1B1 PANX1 PAOX PAPOLA PAPOLG PAQR3 PARP4 PARP8 PATZ1 PCBD1 PCBD2 PCBP1 PCBP3 PCDH9 PCED1B PCF11 PCID2 PCNX4 PCYT2 PDCL PDE1A PDE3B PDGFB PDS5A PDS5B PDXDC1 PDZRN3 PEA15 PELI1 PEX11B PEX39 PFKFB2 PFN1 PGAP1 PGBD1 PGF PGK1 PGM2L1 PHC2 PHF8 PHKA2 PHKB PHLPP2 PHTF1 PHTF2 PIAS2 PIAS4 PIGL PIGT PIGU PIGX PIK3CA PIK3IP1 PIK3R1 PINK1 PINX1 PITPNB PKD2 PKDCC PKNOX1 PLCD1 PLCL1 PLCL2 PLD6 PLEKHA2 PLEKHG4B PLEKHH2 PLEKHM3 PLLP PLOD1 PLOD3 PM20D2 PMAIP1 PMFBP1 PML PMPCB PMS1 PMVK PNISR PNLDC1 PNPLA6 POLB POLM POLN POLR2F POLR2L POLR3E POM121 POMC POPDC2 PPA2 PPARA PPARGC1B PPFIBP2 PPID PPIL3 PPM1K PPME1 PPP1CC PPP1R15A PPP1R18 PPP1R2 PPP1R21 PPP1R35 PPP1R3C PPP1R3E PPP2CB PPP3CB PRAM1 PRDX6 PRELID3A PREX1 PRIM2 PRKACB PRKAR1B PRKCA PRKCE PRKCH PRKCSH PRKD1 PRKD2 PRKN PRMT3 PRMT9 PRNP PROX1 PRPF38B PRPF40A PRR13 PRR5 PRRC2B PRXL2C PSAT1 PSMB4 PSMB9 PSMC3IP PSMD11 PSMD5 PSMG4 PSPN PSRC1 PTCHD4 PTGES3 PTGS1 PTOV1 PTPN1 PTPRA PTPRE PTPRG PTPRN PUDP PUS3 QSOX1 R3HDM2 RAB14 RAB1A RAB39A RAB3A RAB3GAP1 RABEP1 RAC2 RADIL RALGPS2 RANBP3 RANGAP1 RAP1A RAP1GAP2 RAPGEF1 RAPGEF5 RASGRP3 RASL10A RASSF3 RBAK-RBAKDN RBFOX2 RBM25 RBM4 RBM47 RBM4B RBP7 RBPJ RCAN3 RCOR1 RCOR3 RCSD1 RDX RECQL4 REDIC1 RELA RELL1 RETSAT RFPL2 RFX1 RGL1 RGS1 RGS12 RGS18 RGS19 RHBDD1 RHOBTB1 RIN2 RIN3 RIPK2 RNASE6 RNF111 RNF13 RNF130 RNF149 RNF166 RNF169 RNF19B RNF216 ROCK1 RPA1 RPGRIP1 RPL21 RPL28 RPL5 RPRD2 RPS27L RPS6KA2 RPS6KA5 RRAGB RREB1 RRM2B RSBN1L RSRP1 RSU1 RTN4 RTN4RL1 RTTN RUBCN RUBCNL RUVBL2 RYBP S100A10 SAMD13 SAMHD1 SAMTOR SAP130 SAP25 SARAF SAT1 SC5D SCAF11 SCAF4 SCAI SCAMP1 SCARB2 SCIMP SCMH1 SCNM1 SCP2 SCRN1 SDC2 SDK1 SEC14L1 SEC22C SEC23IP SEC31B SEH1L SELENOW SEM1 SEMA4C SENP1 SEPTIN10 SEPTIN3 SEPTIN6 SERF2 SERGEF SERHL2 SERINC5 SERPINB9 SERPINF1 SERPINF2 SERPINH1 SERTAD2 SESN2 SESN3 SETBP1 SETD5 SETDB2 SFPQ SFXN2 SGK1 SGK3 SGTA SH2D3C SH3PXD2A SH3TC1 SHC3 SHLD1 SHMT2 SHROOM3 SIAE SIGLEC10 SIGLEC7 SIGLEC8 SIN3A SINHCAF SIRPB2 SIRT6 SLA SLBP SLC11A1 SLC11A2 SLC12A2 SLC12A4 SLC12A7 SLC12A8 SLC17A5 SLC18B1 SLC1A3 SLC25A12 SLC25A13 SLC25A19 SLC25A27 SLC25A39 SLC25A45 SLC25A53 SLC27A1 SLC2A13 SLC30A6 SLC35D4 SLC35G2 SLC35H1 SLC36A1 SLC37A1 SLC37A4 SLC43A2 SLC44A2 SLC46A3 SLC47A1 SLC49A4 SLC4A10 SLC4A8 SLC51A SLC60A1 SLC6A1 SLC6A6 SLC7A11 SLC7A7 SLC7A8 SLC9A6 SLCO2B1 SMAD1 SMAD2 SMAD6 SMARCA1 SMC5 SMG7 SMG9 SMIM12 SMIM14 SMIM3 SMS SMURF2 SMYD4 SNAP23 SNAP25 SNCA SNCG SNRPF SNX1 SNX14 SNX2 SNX24 SNX27 SNX29 SNX3 SNX31 SNX7 SOD1 SOD2 SORBS1 SORBS2 SORD SOS1 SP3 SPACDR SPAG9 SPARCL1 SPAST SPATA7 SPECC1 SPEF2 SPEN SPG21 SPG7 SPHK2 SPIDR SPINDOC SPIRE1 SPOP SPOPL SPP1 SPPL3 SPR SPRED2 SPRED3 SPTBN5 SPTLC2 SQOR SQSTM1 SRCAP SRD5A3 SRGAP1 SRGAP3 SRGN SRP14 SRP19 SRPK2 SRRM1 SRRM5 SRSF11 SRSF7 SSBP2 SSC4D SSR3 ST13 ST14 ST7L ST8SIA4 STAM2 STAP2 STARD5 STARD9 STAT5B STAT6 STING1 STIP1 STK38L STK39 STK4 STK40 STMN2 STN1 STPG4 STS STX18 STX6 STXBP1 STXBP3 SUCLG2 SUGCT SUGT1 SULT1A3 SUMF1 SUMF2 SUSD1 SUSD6 SUV39H2 SVBP SWT1 SYNE1 SYTL3 TACC1 TADA2A TAF1B TAF5L TAFA2 TAMM41 TANC2 TAOK3 TARS1 TBC1D10A TBC1D12 TBC1D16 TBC1D9 TBKBP1 TBL1XR1 TCEAL9 TCF25 TCF7L2 TCP1 TCP11L1 TCTN1 TECR TENT4B TENT5A TESK1 TET3 TEX14 TEX29 TFCP2L1 TFDP2 TFRC TGFA TGFBR2 THEMIS2 THOC6 THOC7 THRA THY1 TIPARP TK2 TKT TLK2 TLR2 TLR3 TM7SF3 TMBIM1 TMC4 TMCC1 TMED7-TICAM2 TMEM120A TMEM121B TMEM129 TMEM131 TMEM144 TMEM176B TMEM220 TMEM230 TMEM243 TMEM255B TMEM267 TMEM39B TMEM62 TMEM79 TMEM86A TMEM87A TMLHE TMOD2 TMTC2 TMTC3 TMTC4 TMX4 TNFRSF8 TNFSF10 TNFSF13B TNFSF14 TNFSF8 TNRC6B TNS3 TOGARAM1 TOP6BL TPK1 TPM1 TPP1 TPP2 TPST1 TPST2 TPT1 TPTEP2-CSNK1E TRA2A TRA2B TRAF2 TRAF3 TRAF5 TRAF6 TRAK1 TRAM2 TRANK1 TRAPPC10 TRHDE TRIB3 TRIM22 TRIM26 TRIM35 TRIM37 TRIM38 TRIM61 TRMT11 TRNT1 TRPC1 TRPC4AP TRPM2 TRPM4 TSC22D3 TSEN15 TSHZ1 TSPAN15 TSPOAP1 TSPYL4 TTC12 TTC17 TTC28 TTC7B TTC8 TTYH1 TUBA1C TUBB2A TUBB4A TUBB8 TUBE1 TUBGCP2 TUBGCP5 TVP23B TWIST2 TXNDC11 TXNDC15 TXNDC16 TYW3 UBAC2 UBAP1L UBB UBC UBE2B UBE2D1 UBE2D2 UBE2D3 UBE2E2 UBE2E3 UBE2H UBE2R2 UBE4A UBQLN1 UBR1 UBR2 UFL1 UIMC1 ULK2 UNC13B UNC5B UNC80 UNC93B1 UNKL UPF1 UROS USF3 USP20 USP22 USP4 USP45 USP46 USP47 USP54 USP6NL USPL1 UTP23 VARS2 VDAC1 VDAC3 VEZT VGLL4 VOPP1 VPS26A VPS26B VPS50 VRK2 VSIR VSNL1 VTI1A WAC WARS1 WARS2 WASF2 WASHC3 WBP1L WBP2 WDR18 WDR47 WDR77 WFS1 WHRN WIPF1 WIPI1 WIZ WNT2B WNT5A WNT5B WTAP WWOX WWTR1 XPC XPO1 XPR1 XXYLT1 XYLB YARS1 YEATS4 YTHDC1 YTHDC2 YWHAE YWHAQ YY1 ZBTB1 ZBTB16 ZBTB2 ZBTB40 ZC2HC1A ZC3H11B ZC3H12A ZC3H13 ZC3H4 ZC3HAV1 ZCCHC24 ZDHHC9 ZEB2 ZFAND2A ZFAND2B ZFAT ZFP36L2 ZHX3 ZMAT3 ZMYND15 ZNF106 ZNF124 ZNF136 ZNF217 ZNF219 ZNF24 ZNF254 ZNF26 ZNF276 ZNF302 ZNF337 ZNF33A ZNF33B ZNF367 ZNF395 ZNF438 ZNF473 ZNF484 ZNF592 ZNF638 ZNF699 ZNF710 ZNF821 ZNF83 ZNF836 ZNF846 ZNG1B ZNHIT6 ZP3 ZYG11B
